Paper: PMC7796526
Source: Rummagene, which extracts columns of genes from supplementary tables. Genes are given as human symbols even where the study used another organism, and not in the table's order.

Column: 12917_2020_2707_MOESM3_ESM.xlsx-Sheet1-ACVR2A
Caption: was applied (only miRNAs with experimentally confirmed or highly conserved predicted targets), miR-let7a-2 and miR-**3**  Additional file 3. mRNA targets predicted by IPA (.xlsx). List of mRNA targets predicted by bioinformatic analysis with IPA software, using a conservative filter of only experimentally validated and highly conserved predicted mRNA targets for each miRNA. Targets were then also filtered on the cells chondrocyte, osteoblasts and fibroblasts
Genes (56): SMAD4, ID2, ERBB2, ATP7A, VIM, TNFAIP6, CNR2, CYP1A1, TP53, IGF1R, IL18, TSC22D3, SYVN1, NFE2L3, PDE7A, KRAS, FZD8, MYD88, NCOR2, CDKN2A, NTRK3, HOXD10, CXCL12, GJC1, B3GALT4, FOSL2, NF1, KLF4, SDC1, M6PR, SMO, CCR5, IL6R, IRS1, SP3, RORA, GAD2, MYH1, ARG2, NFIA, ADAMTS1, IL6ST, MTOR, DIO3, IGFBP3, PLAU, BDNF, PPP3CA, FGFR3, BCL2, MRC1, NOTCH1, BMPR1B, APLN, IGFBP5, ENTPD1
